Paper: PMC3979162
Gene lists read by software from the paper's tables and supplementary files (Rummagene). Names were converted to human gene symbols, whatever the organism studied; row order is not kept.

Column: bcr3558.nxml--Putative_predictive
Genes (12): BRAF, BRCA1, CDK4, CTNNB1, EGFR, ERBB2, FGFR1, IGF1R, KRAS, MDM2, PIK3CA, PTEN
